Gene lists read by software from the paper's tables and supplementary files (Rummagene). Names were converted to human gene symbols, whatever the organism studied; row order is not kept.

Genes (14): LTN1, RACK1, ASCC2, NEMF, ANKZF1, ZNF598, ASCC1, PELO, ABCE1, ASCC3, HBS1L, GIGYF2, TCF25, EDF1
Column: 41467_2023_36290_MOESM9_ESM.xlsx-Figure_S13a-Figure_S13a

Genes (64): SURF1, MRPS14, NDUFA9, MRPS10, OXCT1, UQCRB, MRPS35, MTHFD2, NDUFB5, PTCD3, VPS13C, C1QBP, ALDH2, ACOT9, DLST, NME4, ACOT2, SDHA, HADH, COQ9, MGST1, MRPL20, MARS2, NDUFAF3, HADHA, CHCHD1, GPX1, TRIAP1, UQCC2, MLXIP, SLC25A24, MTCH2, YARS2, TRUB2, GADD45GIP1, SUCLA2, TRIT1, NDUFS6, NDUFV2, PCCB, SUPV3L1, BCAT2, ADPRS, MTERF4, MRPS27, DDX28, LONP1, SUCLG1, PINK1, GRPEL1, ACO2, MRPL9, SPG7, NDUFAB1, PDSS1, COX5A, NDUFV3, TIMM8B, PPA2, MRPL54, COX8A, NDUFS8, ABCB7, MRPS2
Column: 41467_2023_36290_MOESM6_ESM.xlsx-64_MTGenes-gene_id; 41467_2023_36290_MOESM6_ESM.xlsx-64_MTGenes-gene_name
Caption: functions of mRNA metabolic process, RNA splicing, cell cycle, and nuclear transport functions (Fig. **3**)  Supplementary Data 3

Genes (83): NLE1, SPG7, ACP1, NDUFA9, DMAC2, RICTOR, ATP13A1, EIF3J, SLTM, VIRMA, HADHA, MRPL9, EXOC4, FBXO21, COIL, BCAT2, PINK1, GANAB, RSF1, ABRAXAS2, RBX1, HEATR6, U2SURP, NDUFS6, NAA25, C8orf33, PPT1, GADD45GIP1, LAMP1, SRP68, EPCAM, DOLPP1, MORC3, NFU1, UBXN7, TSR1, MRPS14, KMT2A, YARS2, TRIT1, ARPC3, MESD, EIF4E, SPG11, MEAF6, AIG1, ACO2, GLG1, SLIRP, RPL23A, RPP30, MGST3, OXCT1, NOL9, GPATCH1, MED28, TM9SF4, MIA3, POLR2D, NCAPD3, ZEB1, RBM22, ARNT, PCCB, PTCD3, NIPSNAP1, PPDPF, COQ9, ATP5ME, ABCB7, MTCH2, CCNL2, TTC38, EIF3F, GLYR1, SRP72, MRPS10, WDR4, MRPS27, TMEM87A, NUP205, POLR1F, ST7L
Column: 41467_2023_36290_MOESM6_ESM.xlsx-83_ERGs_with_TISU-gene_id; 41467_2023_36290_MOESM6_ESM.xlsx-83_ERGs_with_TISU-gene_name
Caption: functions of mRNA metabolic process, RNA splicing, cell cycle, and nuclear transport functions (Fig. **3**)  Supplementary Data 3

Genes (361): DDX5, DOLPP1, VARS2, SIVA1, UBXN8, TRMU, NLE1, FAU, SRPRA, RABGGTB, RHPN2, SDHA, C8orf33, HDGFL2, CHCHD1, H2AX, HEATR6, ABRAXAS2, PIGT, ATP6V1A, GM2A, GTPBP3, R3HCC1, NDUFV2, NDUFB5, SLC25A24, P3H3, PIGK, UQCRB, ATP5PB, PINK1, H4C5, TXNDC5, ICMT, PDSS1, COX5A, MINPP1, ANKLE2, GCN1, TMEM256, MGST1, NUP54, WDR83OS, SPG7, CBLL1, KIF2A, MLXIP, C1orf174, OXCT1, DMAC2, SUPV3L1, NDUFS6, QSER1, ZPR1, FXYD5, CNIH1, TIGD5, ACOT9, PYM1, MAK16, SUCLA2, NFIC, FAM50A, AIG1, SEC24B, TRIT1, RRN3, TSR1, HACD2, ERCC2, NDUFAB1, GMPS, XBP1, PNPO, URB1, SRP72, H2AC21, RPS23, RANBP6, HEXA, MTERF4, ACOT2, ST7L, MIF, HMGN2, MRPS35, BCAT2, GPX4, EIF2D, SNAPIN, TMED4, CAMK2G, ATIC, ATP5F1C, MGST3, TXNDC15, NOL9, PERP, ABCC1, RPP30, ZNHIT3, ABCD3, H3C10, DDX28, KMT2B, KHDRBS1, ATP5F1B, MED28, ZXDC, TMED10, ARNT, ATXN2, POLR1F, MRPS10, PSAT1, JAM3, U2SURP, NENF, RRM2, SRP68, RSF1, TPRN, PFKP, MARS2, COIL, TFAP4, COG5, LPCAT2, PDAP1, KMT2A, VCL, NUP155, COX8A, LSM2, VPS35L, SRPRB, CETN2, TRUB2, PSMG2, PLBD2, RGS10, ZEB1, MTO1, CDCA7, MESD, SELENON, LSM4, GLYR1, TTC38, CD99L2, H4C4, H2AC13, PSME1, GPS1, TAF1D, PODXL2, RPGRIP1L, NAA25, SERPINE2, EIF3F, PDLIM1, SAR1B, USP14, ALYREF, CERCAM, YARS2, RPS19BP1, IAH1, CCT3, NUP42, MRPS27, CEP97, MRPL9, ABCB7, UBXN7, MCPH1, MORC3, TRIAP1, ACP1, CHID1, ATP6V0B, RNASEK, ACO2, GPI, NUP205, KHDC4, TCF25, ID3, SURF1, HOXC9, BOD1L1, PCCB, GTPBP4, TM9SF4, MRPL20, SIN3B, NOC3L, CCDC34, TFDP1, GADD45GIP1, ZNF593, RNF149, DYNC1H1, H3C1, GANAB, H2AC17, UMPS, MZT1, PPP6C, GTPBP10, AIMP1, DNTTIP2, NPEPPS, GLG1, RPAP2, P4HB, AK6, OBI1, STX8, NAA20, NDUFV3, ZYG11A, SEC61B, EHD1, RPS13, NVL, COMMD4, BIRC6, SHKBP1, TIMM8B, RPA3, CSRP2, CDC40, NFX1, HADHA, DDX52, TPI1, ZSWIM6, NHP2, SYPL1, FLNB, LONP1, CTH, EIF4E, POFUT1, PPDPF, RBX1, RPS17, SRSF6, PPIB, GUK1, RPL23A, H2BC18, EIF3J, B3GALT6, PGD, MTCH2, ALG8, LSM5, CELF2, POLR2L, H2AC12, SEC61G, SLU7, MRPL54, SUMF2, RBM22, MRPS2, ACOT7, CCNH, GPATCH1, LAMP1, BLTP2, EXOC4, GPX1, DYNC2H1, TUBB4B, NCAPD3, MRPS14, CTSC, MEAF6, PLOD1, MCAM, ATP5ME, PNRC1, CCNL1, VPS13C, STMN3, TPP2, LYPLAL1, NDUFA9, HADH, ATPAF1, TMEM87A, IFT56, CENPM, C1QBP, HSD17B4, NME4, AFG2B, SUCLG1, NDUFAF3, IFI30, RICTOR, GRPEL1, H2AC8, GSTP1, COQ9, XPNPEP3, CIRBP, PTCD3, SLTM, LDHA, H2AC16, CCNL2, MTHFD2, PPA2, DNAJA2, UQCC2, KRTCAP2, FBXO21, RAC3, MIA3, POLR2D, ARPC3, DDX31, NIPSNAP1, H2BC21, ADI1, H4C2, ALDH2, NFU1, KRT10, CARS1, VAMP3, H3C4, PPT1, EPCAM, CWF19L2, H2BC5, ADPRS, CIRSR, RPS24, H2AC25, H2AC4, WDR4, VIRMA, DLST, SUGP1, WDR43, SPG11, C1orf35, SLIRP, TAF1, PCYOX1L, REEP2, ATP13A1, SDR39U1, SH3BGRL, NDUFS8, DUT
Column: 41467_2023_36290_MOESM5_ESM.xlsx-RocA03-ERGs-gene_id
Caption: the RPFs were downregulated for a large group of genes (Fig. 1d, Supplementary Data **2**)  Supplementary Data 2

Genes (642): ASH1L, TECR, FHL1, SLC38A2, QKI, INF2, MAGOH, PPP6R3, SRP14, MKI67, TFG, CNOT10, THRAP3, MCMBP, SYMPK, U2AF2, WNK1, SLC19A1, PSMA5, TP53, PRPF38B, SRSF2, RPS14, UTP20, SUPT6H, TP53BP1, CDK12, PKN2, SLK, BTAF1, RNASEH2B, GTF3C4, AMFR, GART, ATP5MC3, RPS19, SLFN11, HUWE1, EMC3, CEBPG, DIAPH3, EP300, BUB1B, SCD, METTL3, ZMYM2, RANBP9, MCM7, BLVRA, PJA2, SPART, PRCC, LPCAT3, FEN1, USP7, CSK, MFN2, CSNK1A1, ALDH18A1, CLSTN1, SLC6A15, CDC5L, FOXRED2, SETX, ME2, GTF2F1, CENPF, RFC2, RPA1, MYC, SLC29A1, IPO11, UBE2M, CDK2, KIF5B, H2AZ1, IQGAP2, NEO1, BRD4, DNM2, BCOR, ARHGDIA, SLC1A3, PAFAH1B3, TIAL1, JUN, ADK, FDPS, JAG2, EPN1, WAPL, EIF3B, NUP58, AATF, SBF1, EDC3, SLIT2, EIF2S1, BAZ1A, EPHX1, PRC1, AHCYL1, NRDC, PTPRS, DPYSL2, SRP54, TXNL1, SET, TRA2A, USP1, ENAH, HIF1A, RPA2, FOXC1, LSM14A, INTS13, PREPL, MCM3AP, KIF3A, GPC4, PSMC4, CNN3, YTHDF1, DTL, GSPT1, COX6B1, SPC25, AQR, SRSF3, PEG10, NHLRC2, IK, HSPA4, NUDT5, TRIP12, PARP1, MORF4L1, DAD1, CLTC, LRBA, IRF2BP2, WDR77, NNT, GNL3L, GFM2, ADD1, USP24, RAB1A, PDCD4, SRSF5, TSG101, DCTN1, PPAT, STK26, OBSL1, TUBB, NCOA4, VAPA, THUMPD3, ELAVL1, MCM4, VPS26A, CCND2, GNPAT, INCENP, MRPL24, RBM23, RBMX, SNRPD2, FBN2, ZBTB33, AMOTL1, GBF1, POMP, JUP, RBM34, CHD8, EMC4, FADS2, CNOT3, COPB1, NDUFA8, RFC4, NDUFAF4, NCAPD2, TTLL12, HSPH1, PRMT2IP, YWHAE, KCTD12, LDHB, OSBPL8, PCM1, OGA, SEC61A1, WLS, BCAT1, DDX17, SEC24C, MRPL41, TMED5, LRRC59, ADD3, PAK4, PES1, DNAJC2, AFF4, EFTUD2, ZC3H14, BUB3, PTGES3, PGRMC1, DARS1, OGDH, MED1, UCHL5, GNAI3, ACTN4, SNX2, CERS2, SDF4, DHPS, DPYSL5, RBBP7, TMEM123, TUT4, KLHL15, NAA15, KMT2D, POLR2A, HNRNPA0, MOGS, TRIM24, ACTR1A, LARP7, PM20D2, ARID1A, LIG3, SKIC3, GNB2, FMR1, SSB, AIFM1, ANLN, PABPC4, AURKAIP1, HYOU1, URI1, KPNB1, EPB41L3, TJP2, SMARCA5, XPO1, SYNCRIP, CENPW, SCAMP3, LAMB1, PRRC2A, CLPTM1L, LMNA, DDX3X, SF1, EEA1, MRPL16, NSD1, ETF1, RPS9, TASOR2, GLUL, YY1, MRPS21, SLC7A1, ALDH3A2, SLC12A2, AP1B1, HNRNPC, EIF4G2, MTDH, LAS1L, GSTO1, APP, CNOT2, NUP153, RNPS1, GATAD2A, WDR46, RAD21, HNRNPF, HNRNPU, WDR26, BRD3, WBP2, CORO1C, SF3A3, EZR, SEC13, SCAF1, GNB4, AP3B1, LAPTM4B, NANS, HSPA1B, NAA35, UCK2, SAE1, ALG6, SYAP1, CCNG1, KIF1A, CCND1, VCP, YBX3, ECE1, NUP93, WDR33, PSMC3, INTS3, GNB1, PTPA, TMBIM6, TSC22D3, RBM14, MDK, YTHDC1, MYH9, VCAN, ALDH1B1, SNRPB, PSMB2, FSCN1, HNRNPD, SFXN1, SCRIB, WDR12, KIF14, CDK1, BRD2, AAAS, KDM1A, LAMC1, YTHDF2, GORASP2, RRM1, MAD2L1, BAG6, EBNA1BP2, SLC1A5, PSMD1, YWHAH, TRIM28, RPS6KA3, SMARCA1, IBTK, NUP214, PLXNB2, CAPN1, HIPK1, APEX1, HELZ, TM9SF3, MSMO1, SNRNP70, CSDE1, ZNF428, DLD, PSMD7, COQ8A, NME1, GGA2, CLSPN, SMC4, CDK4, PABPC1, TFAM, MED10, POLR3B, NSD2, EPB41L2, CTR9, CDC123, TRAFD1, BRIP1, MACROH2A1, STAG2, CALM3, LAPTM4A, SCAF4, PCDH7, SENP6, NDUFC2, RRAGA, SEPTIN11, HMGN3, RER1, NUMA1, PPP2CA, PTPN13, DICER1, FN1, KNTC1, PPP4C, PSMC2, VDAC3, HDGF, COPA, ABCC4, GLS, NUDC, TOMM40, UBL7, KPNA1, ACSL4, YWHAB, ACTL6A, SAMM50, ADNP, HACD3, PSME4, TRA2B, DCAF1, LBR, CDC25A, AFG3L2, TRIM27, NAA50, DDX1, PAIP2, AKAP9, KIF1B, AP3D1, CPE, DDX39A, UTRN, CCNC, HECTD1, CAND1, XPO7, ANXA11, ARL1, GIPC1, STARD7, VARS1, PRKACA, PPP6R1, H3-3B, FDFT1, DAZAP1, NCOR2, ASCC3, DPYSL3, MORF4L2, CEPT1, ARIH1, ZNF460, POLA2, COASY, SEC23A, RNH1, STAU1, MTA2, CD63, OGT, EIF5, BANF1, VPS29, YWHAQ, ACTR3, LGALS3BP, NEDD1, ECT2, FREM2, ACTR2, NUCKS1, NARS1, TTC1, IPO4, RTN3, QRICH1, AGL, PHB1, PRMT1, DAG1, PSME3, EBP, AP1G1, EXOC2, ARCN1, SERPINH1, UBE2A, ATP2A2, ODC1, HSPBP1, PHF6, PSMA7, MAT2B, MARCKS, UBE2T, BASP1, MTR, SMCHD1, USP33, RALY, PNP, NTMT1, CDK5RAP2, SNRPA, DHX16, ANP32E, RERE, NONO, TBCD, SMC2, TMPO, ZYG11B, GAPVD1, ZNF711, LAMA4, PLD3, STT3B, DDX42, SAFB, HMGB2, USP5, SCAF8, WBP11, RAD23B, SLC39A7, RABL6, CHD1, RFWD3, CALM2, KDM5C, KDM4A, MARCHF7, HNRNPH3, HNRNPA2B1, KIF11, BAG2, RAB7A, GSK3A, PA2G4, CTTN, SCAF11, AP2M1, ITM2B, SMG9, CHAF1A, LMNB1, PPP1CB, TPX2, CMAS, PALLD, GMNN, RAD18, AHSA1, SUPT5H, KIF4A, TJP1, SLC38A1, NASP, ZC3H18, ARPC2, SKP2, PAWR, UBR2, SNRPD3, ARMC6, CHD4, SLC16A1, TMEM14C, LATS1, KPNA3, YBX1, PBK, EIF5B, ACTN1, CDCA3, DEGS1, BLMH, RANGAP1, PSMD14, MAPRE1, SSRP1, RPL6, GOLM1, API5, DHCR24, RTCB, UBTF, LETM1, TLN1, MED14, PRPF31, CUL3, UBE2E1, YME1L1, AARS1, UBE2K, ANP32B, SRRM2, ENO1, LYAR, REEP4, CLINT1, USO1, CNDP2, CHTOP, ESPL1, GLMN, WAC, KTN1, UBQLN1, CDC27, ADAMTS1, ELP1, ETFB, PPP1CC, RBM10, CTNNB1, SURF4, PSMD2, FXR2, PDS5A, STAT3, SAR1A, PRKAR1A, HDAC2, LARP4, NIPBL, CBX6, HTATSF1, ZMYM4, PPP2R2A, ERP44, GIGYF2, HELLS, HNRNPAB, COX7C, ZNF703, UBXN1, SCML1, PRPF19
Column: 41467_2023_36290_MOESM5_ESM.xlsx-RocA03-IRGs-gene_id
Caption: the RPFs were downregulated for a large group of genes (Fig. 1d, Supplementary Data **2**)  Supplementary Data 2

Paper: PMC9891901 (part 2 of 2)
